Paper: PMC12647998
Source: Rummagene, which extracts columns of genes from supplementary tables. Genes are given as human symbols even where the study used another organism, and not in the table's order.

Column: mmc1.docx-1-Protein
Genes (9): ATP1A1 BAX COX4I1 GAPDH KEAP1 NQO1 SCN10A SCN9A TOMM20
